Source: Rummagene, which extracts columns of genes from supplementary tables. Genes are given as human symbols even where the study used another organism, and not in the table's order.

Genes (183): SOX21, HOXC6, HOXB3, VPS25, MSX2, TBX1, HOXB13, HAND2, HOXD1, FOXE1, NKX6-1, HOXD10, GBX2, NKX2-1, TBX15, ESR1, POU3F3, FOXB1, HES4, SIM2, ATF3, LHX1, OVOL2, POU4F1, FOXL2, ATOH1, CBX8, HOXD11, LHX5, ASCL1, FOXG1, VAX2, PAX2, NR2F1, MNX1, FLI1, HSF4, HOXB2, TBX4, PAX7, EN2, FOXH1, TBX2, GATA6, HOXD8, BARHL2, BARX2, ZNF512B, HOXA5, SOX2, CDX2, OTP, CBX2, HOXD12, TAL1, POU3F1, BARHL1, LHX6, LEF1, HOXC11, SOX17, CBX4, LHX2, PCGF1, CASZ1, HNF1B, INSM2, GSX2, DMRT1, FOXF1, CDKN2A, DMRT3, ARID3A, FOXD2, KLF14, TBXT, BAHD1, TP73, TWIST1, ERG, SIM1, TCF21, SOX6, HOXB8, NEUROG3, PAX6, SOX18, NKX2-3, GATA5, NEUROD2, HES5, HNF4G, SP6, NEUROG2, HES2, HOXA3, ARID3C, VAX1, ZFP64, FOXQ1, BCL11B, RFX4, TBX20, PAX9, MAFA, SOX14, ALX3, PRDM6, DMRT2, EBF1, POU3F2, LMX1B, OVOL1, INSM1, PRDM16, EGR2, ONECUT2, FOXF2, PRDM12, GATA2, FOXB2, RAX, TBX3, SALL1, FEZF2, TFAP2A, TOX2, HOXA11, GBX1, BARX1, ZNF511, HOXC9, SCRT1, PAX3, FEZF1, LHX4, OTX1, MECOM, HOXB9, FOXA1, NR2F2, HOXC12, GATA4, HOXC10, HMX2, PITX1, ZFHX4, FOXI3, NR5A2, HOXA9, ONECUT3, NR5A1, BHLHE22, TFAP2C, EN1, NR2E1, HOXD3, GSC, PDX1, LHX8, LBX2, FOXD3, HOXC5, TBR1, HOXA13, PRDM13, ALX4, HOXC8, RORB, MSC, HOXD13, OLIG1, VSX1, SOX9, OLIG3, SATB2, NPAS1, HLX, ONECUT1, HOXD9, EBF2, PHOX2A, TBX18
Column: srep37393-s5.xlsx-Transcriptional_regulation-Unnamed_36
Caption: Supplementary Table 6

Genes (179): TOX2, NR2E1, HOXB8, HOXA5, POU3F3, TBX20, FLI1, HOXB3, HOXD11, EN2, FOXE1, HOXD13, POU3F1, INSM1, INSM2, HOXC12, PAX7, HAND2, TBX15, PDX1, HSF4, NEUROD2, ZNF512B, OVOL2, MNX1, TBX18, BAHD1, NEUROG3, FOXB2, PRDM13, MSC, RFX4, SOX14, CBX2, POU3F2, FOXL2, PRDM6, NR5A2, EBF1, FOXF2, PHOX2A, SOX9, FOXD3, HOXC10, GATA5, SOX17, ATOH1, LHX4, HOXD10, LEF1, SATB2, MECOM, DMRT2, NPAS1, GBX1, CBX4, SOX2, HOXA11, SP6, HOXD1, FOXB1, ZFHX4, NKX2-3, HES2, BARX2, TBXT, HOXC5, FOXF1, BARX1, HOXC8, ARID3C, HOXD3, SIM1, FOXH1, GSC, HOXA3, PAX2, BCL11B, VAX2, CASZ1, SALL1, CDKN2A, TBX1, OLIG1, POU4F1, HMX2, BHLHE22, HOXB2, NR5A1, ALX3, FOXI3, HOXC9, FOXQ1, FOXA1, HOXD12, TAL1, SIM2, ONECUT3, EN1, HOXB9, SOX21, VSX1, ZNF511, NR2F2, TP73, VAX1, SOX6, FEZF2, HOXD9, TBX2, NKX6-1, VPS25, TBR1, MSX2, HES5, PRDM16, SOX18, GATA2, RAX, ONECUT1, BARHL2, HNF4G, OTX1, CDX2, ESR1, ZFP64, FOXG1, HOXB13, PCGF1, PRDM12, HLX, FEZF1, ARID3A, DMRT1, LBX2, CBX8, ATF3, TFAP2C, NR2F1, HES4, TBX3, LMX1B, TBX4, HOXA9, PITX1, LHX8, OVOL1, MAFA, GATA6, TCF21, HOXA13, FOXD2, ONECUT2, OTP, LHX2, BARHL1, EBF2, PAX9, ALX4, HOXD8, GATA4, GBX2, NEUROG2, TWIST1, ERG, DMRT3, PAX6, GSX2, TFAP2A, RORB, LHX6, PAX3, LHX5, HOXC6, EGR2, ASCL1, OLIG3, HOXC11, NKX2-1
Column: srep37393-s5.xlsx-Transcriptional_regulation-Unnamed_37
Caption: Supplementary Table 6

Genes (5): PAX5, NR5A1, EOMES, POU2F2, FLI1
Column: srep37393-s5.xlsx-Transcriptional_regulation-Unnamed_39; srep37393-s5.xlsx-Transcriptional_regulation-Unnamed_40
Caption: Supplementary Table 6

Genes (169): GATA4, TP73, SOX2, HOXB13, OVOL2, FAM120B, FOXB1, HOXB9, EBF1, PHOX2A, BHLHE22, GATA3, TBX3, OVOL1, FEZF1, HOXD11, NR1H2, POU3F1, TBX20, PCGF1, ARX, ALX3, HOXB4, ARID3A, HES4, NKX6-1, EN2, MNX1, HOXA7, HOXC6, HOXB5, LHX4, PAX6, CASZ1, VPS25, GATA6, HOXD8, FOXG1, OTX1, TAL1, TBX1, PITX1, FOXB2, RAX, HAND2, FOXC1, MECOM, HOXA13, TBX4, HOXC9, HOXD13, TBR1, ONECUT2, PRDM16, HAND1, OTP, HOXD9, EOMES, PAX2, LHX1, ZFHX4, BARHL2, DMRT2, HMX2, SIM2, ATOH1, SP5, MSX2, SOX6, SIM1, SOX17, GATA5, MSX1, LHX2, SP6, TCF21, INSM2, NR5A1, HOXD10, INSM1, POU3F2, SNAPC2, FOXQ1, TBX18, GSX2, NEUROD2, SCRT2, HOXB3, BMI1, HNF4G, LEF1, CHD5, EBF2, VAX2, BAHD1, FEZF2, POU2F2, HOXB6, LHX6, NKX2-3, FOXF2, FOXE1, NPAS3, CBX4, BARX1, HOXD12, SALL1, NR2F1, NR2F2, LMX1B, HOXC12, CBX2, UNCX, ZFP64, ZNF653, ZNF511, PRDM6, FOXA1, FOXP2, SOX18, FOXH1, FOXF1, ERG, CDKN2A, GATA2, LBX2, TBX2, GSC, NHLH2, ZNF536, CBX8, NPAS1, PRDM13, VAX1, TBXT, FEV, OLIG1, FOXD3, OLIG3, POU3F3, PROX1, PAX7, SATB2, GBX2, HOXC5, SOX14, BARHL1, ATF3, NR2E1, PRDM12, HOXC11, HOXA5, HLX, PDX1, HOXB8, DMRT3, TWIST1, HMX3, POU4F1, HOXD3, NEUROG2, FOXL2, VSX1, HOXB2, HSF4, HOXA9, EGR4, SCRT1, EBF4
Column: srep37393-s5.xlsx-Transcriptional_regulation-Unnamed_42
Caption: Supplementary Table 6

Genes (167): BARX1, VAX2, BMI1, HOXA5, PDX1, HNF4G, HOXC6, HOXB4, HOXA7, PRDM12, HAND1, INSM2, OTX1, PROX1, PRDM16, ZNF653, DMRT2, FOXE1, INSM1, TP73, SP6, NR2F1, PRDM13, POU2F2, HES4, PHOX2A, TBX1, GATA4, ALX3, HOXA13, HOXB6, ERG, FOXD3, NPAS3, HMX3, HOXD12, GSX2, GBX2, TBX3, EBF2, TWIST1, BARHL2, OLIG3, BHLHE22, TBX20, CHD5, VAX1, HOXD9, NHLH2, NR5A1, LMX1B, FOXH1, TCF21, HOXC5, HOXB5, HOXB9, SOX14, EBF4, ZFP64, FOXF2, CBX8, FAM120B, EN2, FOXP2, HOXC11, SOX6, SIM2, OLIG1, VSX1, FEZF2, FOXB2, GSC, POU4F1, RAX, LBX2, EBF1, SOX18, TBX18, ONECUT2, HOXB8, TBXT, PAX6, HSF4, TBX2, EOMES, MSX2, GATA3, OVOL2, HOXD3, FOXL2, HOXC9, SOX2, TBX4, LHX6, GATA6, ARX, HOXD11, PITX1, POU3F1, DMRT3, NR2E1, ATF3, TAL1, FEZF1, NKX2-3, FOXF1, BAHD1, FOXB1, SATB2, HOXA9, SCRT2, CBX4, FOXG1, HAND2, GATA5, OTP, SALL1, MECOM, POU3F3, NR1H2, FEV, CDKN2A, LHX2, MNX1, PAX2, BARHL1, NR2F2, HOXD13, FOXA1, ZNF536, ZFHX4, ARID3A, NEUROD2, HOXD10, FOXQ1, SP5, HOXD8, MSX1, OVOL1, POU3F2, HOXC12, SOX17, FOXC1, ZNF511, VPS25, CASZ1, UNCX, CBX2, HMX2, LHX4, GATA2, EGR4, HOXB3, HOXB13, LEF1, NKX6-1, ATOH1, PRDM6, TBR1, PCGF1, PAX7, NEUROG2, SNAPC2, HLX, SIM1, HOXB2, NPAS1
Column: srep37393-s5.xlsx-Transcriptional_regulation-Unnamed_43
Caption: Supplementary Table 6

Genes (111): TFAP2A, ZNF536, ZNF511, HOXA3, POU2F2, ZFHX4, NEUROG2, TOX2, MSX1, FEZF1, HOXC8, HOXB8, HOXB13, ATOH1, POU3F3, TP73, HOXD13, TWIST1, ZNF512B, BCL11B, VSX2, CASZ1, FOXF1, ONECUT2, HOXD12, CBX4, CBX2, HOXB2, TCEA2, PAX5, EN2, HOXB6, NKX2-1, MAFA, SOX9, HAND2, TBX15, HSF4, SP5, PCGF1, ARID3A, GSC, NR1H2, LBX2, CHD5, RORB, FOXC1, TBX3, HOXB3, MSX2, SOX21, MLXIPL, FLI1, PROX1, GBX2, IRF4, POU4F1, FOXL2, GATA4, HOXC6, NPAS3, NEUROG3, MNX1, BARX1, PAX9, PAX2, FOXP2, HAND1, SOX17, TBX20, DMRT3, HLX, HOXB9, EBF4, ASCL1, BARX2, HOXC11, ATF3, NKX2-3, PDX1, PHOX2A, FIGLA, FOXC2, SOX14, ZFP64, SIM2, TAL1, SP6, FOXQ1, WT1, FOXD3, TCF21, HOXA9, OTX1, FOXA1, MSC, CBX8, EBF3, NR5A2, PRDM13, PRDM6, EBF1, CDKN2A, PITX1, FOXF2, ESR1, LEF1, HOXD1, INSM1, PRDM12, FEV
Column: srep37393-s5.xlsx-Transcriptional_regulation-Unnamed_45; srep37393-s5.xlsx-Transcriptional_regulation-Unnamed_46
Caption: Supplementary Table 6

Genes (140): EBF4, FOXH1, TBX18, PROX1, GBX2, PRDM16, PAX5, FOXE1, NKX2-1, HES2, NR2E1, PAX2, CBX2, RFX4, HOXC9, MECOM, PAX6, TFAP2C, GATA4, NR2F2, TBX1, CBX8, OLIG2, ARID3A, MLXIPL, HOXA9, HOXC8, HOXD11, FOXQ1, HOXA3, ESR1, SCRT1, PCGF1, ZNF512B, BARX2, TWIST1, NEUROG2, LBX2, SATB2, ATF3, HLX, INSM2, FOXA1, MNX1, HOXC6, GATA5, GATA2, HOXA7, FAM120B, EOMES, HOXD10, HOXB2, FOXL2, NPAS3, HOXD13, POU3F1, GSC, FOXP2, ARX, NOTO, TBXT, LHX4, EN1, NR2F1, SOX17, VAX1, CHD5, HOXD3, EBF3, FOXL1, TP73, BCL11B, FOXD2, NR1H2, LHX1, HOXA5, SCRT2, MSC, HOXA11, NR5A2, INSM1, LHX6, PAX9, HES4, TBX2, RORB, WT1, ZFHX4, HES5, POU2F2, MSX1, BMI1, HAND2, PAX7, MAFB, OLIG1, HOXB5, SOX21, HOXC10, LHX5, ZNF536, ASCL1, CDX2, HOXB6, LBX1, HOXD1, EN2, HOXA6, BARX1, MSX2, SOX18, PRDM12, DMRT1, HOXC11, PDX1, BHLHE22, VAX2, POU4F1, HOXD9, PITX1, CDKN2A, LMX1B, GATA6, OTX1, SNAPC2, HOXA13, TCEA2, TAL1, SOX14, TBX15, BAHD1, NHLH2, FOXD3, CBX4, SOX9, HNF1B, CASZ1, NPAS1, EGR2, LHX2
Column: srep37393-s5.xlsx-Transcriptional_regulation-Unnamed_51
Caption: Supplementary Table 6

Genes (137): BCL11B, VAX1, EOMES, OLIG2, FOXL2, BARX1, SOX18, HOXC8, OLIG1, TBX15, FOXH1, HOXC9, EN1, HOXD11, LHX5, HOXC11, HOXA7, TP73, PRDM12, WT1, HAND2, NEUROG2, PAX9, PAX5, LHX2, MSX1, SCRT2, POU4F1, HOXD3, HOXA13, HOXA9, BARX2, SATB2, OTX1, RFX4, ESR1, FOXL1, CBX8, PDX1, PAX6, LBX1, TBX1, HES2, ZNF512B, TCEA2, FAM120B, EBF4, GATA6, FOXE1, FOXA1, HES4, HOXD9, ZNF536, HOXD13, NR1H2, GSC, PCGF1, ARID3A, ZFHX4, HES5, TAL1, EGR2, TBXT, CDX2, NR2E1, MLXIPL, INSM1, HOXA6, HOXA11, NPAS1, ASCL1, HOXD1, GBX2, TWIST1, FOXP2, PRDM16, NOTO, DMRT1, POU3F1, HOXD10, MECOM, NR2F2, FOXQ1, LHX4, PROX1, BAHD1, RORB, PAX2, TBX2, HOXC10, ATF3, MNX1, HOXB6, MAFB, GATA5, PAX7, EN2, NHLH2, BMI1, FOXD2, TFAP2C, CASZ1, LBX2, EBF3, NR5A2, FOXD3, NR2F1, HOXC6, POU2F2, HOXA3, HOXB5, HOXA5, MSX2, SOX14, HLX, SNAPC2, INSM2, BHLHE22, NKX2-1, PITX1, VAX2, MSC, CBX2, CHD5, GATA2, ARX, SOX9, TBX18, CBX4, CDKN2A, LMX1B, SOX17, HOXB2, GATA4, SOX21, NPAS3, LHX6
Column: srep37393-s5.xlsx-Transcriptional_regulation-Unnamed_52
Caption: Supplementary Table 6

Genes (58): FOXG1, ATF3, NKX6-1, HOXB8, MECOM, LBX2, CDX2, SOX17, CBX4, HOXB9, ERG, CBX2, HMX2, WT1, GSC, FLI1, FOXP2, MSX1, BARX2, PITX1, PCGF1, FOXF2, MSX2, DMRT1, OTX1, TCF21, ONECUT2, LHX6, HOXD10, VAX2, POU4F1, EBF3, CBX8, GATA6, NR2F2, TBX2, HOXD8, SNAPC2, HES4, EBF1, FOXH1, TAL1, EBF2, MNX1, HAND2, HOXB13, NR2F1, HOXD3, OVOL2, SIM2, TFAP2A, EN2, HOXA11, CDKN2A, TBX15, ARID3A, EGR2, TBX20
Column: srep37393-s5.xlsx-Transcriptional_regulation-Unnamed_54; srep37393-s5.xlsx-Transcriptional_regulation-Unnamed_55
Caption: Supplementary Table 6

Genes (100): WNT6, ARX, LHX6, VSX1, RORB, DKK2, DPYSL2, VAX2, WNT3, EMX1, HAND2, NKX2-2, FEZF2, ZIC2, EBF4, SHISA2, GSC, HOXC9, WNT2B, HOXA13, SFRP2, TAL1, FEZF1, HOXB5, HOXC11, EBF1, SFRP5, AMN, HOXB9, SIX1, DLX2, NKX6-1, HMX2, LHX1, TLX1, DLL3, RAX, INA, OTX1, PITX2, SFRP1, HOXC10, DLX3, NR2E1, TBX4, EBF3, SHISA3, EN2, SIX3, NEUROD2, EN1, DHH, HES4, MKX, DLX5, CHRD, HOXC5, PDX1, SIM2, DLX4, EBF2, HOXC6, SHOX2, SHH, DMRT3, HES5, ASCL1, TLX2, FGF9, TBX2, LRP1, ISL2, CDX2, HOXC8, HAND1, MEIS1, NKX2-8, DMRT1, HOXB4, HOXB6, NKX2-5, HOXB3, VAX1, NEUROG2, ROR2, ZIC5, LMX1B, OTP, DLX1, FIGLA, PITX1, PROX1, SOX6, ELAVL3, POU4F1, OTX2, FOXD3, MSX1, DLX6, WNT16
Column: srep37393-s5.xlsx-developmental_genes-UP
Caption: Supplementary Table 6

Genes (99): ISL2, HOXB5, HES4, EBF1, CHRD, MSX1, SHISA3, AMN, WNT2B, DLL3, EMX1, OTX2, ELAVL3, DLX5, FEZF1, HMX2, ROR2, HOXB4, DLX3, VAX1, VAX2, ARX, RAX, DLX1, INA, SFRP2, HAND2, ASCL1, TLX2, CDX2, DLX4, NKX2-2, SHISA2, TBX2, LMX1B, OTX1, HOXB3, EN1, FGF9, MKX, SIX3, FOXD3, HOXC8, PITX1, SHOX2, WNT16, DMRT3, POU4F1, HOXC5, EBF4, SFRP5, NR2E1, DMRT1, GSC, WNT3, HAND1, EN2, HOXB6, SHH, HOXC11, NKX2-8, PITX2, DLX6, WNT6, MEIS1, LHX6, NEUROD2, FIGLA, TBX4, ZIC2, EBF2, DKK2, HOXC6, EBF3, HES5, SIM2, PDX1, SFRP1, NEUROG2, DLX2, TLX1, DPYSL2, NKX2-5, LRP1, VSX1, HOXC10, HOXA13, OTP, ZIC5, RORB, PROX1, NKX6-1, HOXB9, TAL1, SIX1, SOX6, HOXC9, DHH, FEZF2
Column: srep37393-s5.xlsx-developmental_genes-Unnamed_1
Caption: Supplementary Table 6

Genes (88): VAX2, SFRP2, HMX2, HOXC8, FOXC2, COL15A1, RAX, HOXD1, GSX2, BMP1, SIX1, SHISA2, ROR2, HOXD8, ROBO3, DLX5, LRP1, WNT10B, RORB, AMN, VENTX, EBF1, HES4, PAQR5, FLT1, PAX3, RELN, HAND2, TLX2, DMRT3, DLL3, HOXC9, BMP6, HOXB5, OTX1, PITX1, EBF4, EOMES, HOXD9, SOX6, SATB2, NKX2-5, WNT9B, MEIS1, CHRD, BMP4, UNC5A, POU4F1, MKX, HOXD3, BMP3, ISLR2, HOXB3, EMX2, HOXC11, EBF2, FGF9, HOXC6, TBX2, WNT3, HOXB8, NGFR, TBX3, SHOX2, LHX6, HOXC5, TAL1, SIX2, TWIST1, DHH, MSX1, EN1, DLL4, DLX3, WNT16, HOXB2, EBF3, INA, WNT10A, SHISA3, SFRP1, DLX2, NTRK1, PAX5, WNT1, NTNG2, WNT4, MECOM
Column: srep37393-s5.xlsx-developmental_genes-Unnamed_3; srep37393-s5.xlsx-developmental_genes-Unnamed_4
Caption: Supplementary Table 6

Genes (160): DLL1, TLX2, HOXD10, NR2E1, POU4F1, NHLH2, WNT10B, HOXA3, MECOM, BMP3, FOXD3, PAX3, DPYSL2, DLX4, EN1, IHH, DLX5, ARX, SIM1, DLX1, OTP, DLL4, ROR2, HAND1, FLT1, VAX1, FEV, HOXD3, TLX1, SFRP2, NRARP, VENTX, HMX2, PROX1, PAX5, HOXD8, HOXB9, DLX2, SIX2, LMX1B, SHOX2, HOXB3, HAND2, EBF4, EBF1, ROBO3, ALX1, NEUROG2, HES4, PAX7, CHRD, NGEF, HOXD9, INA, CDX2, RAX, HOXB5, DHH, WNT10A, SHISA3, LHX6, TLX3, EBF3, FOXG1, WNT11, OLIG1, COL15A1, WNT1, SHISA2, ALX4, ZIC5, FEZF2, HOXA5, C14orf39, FOXA1, HOXB13, WNT9B, HOXC10, SIX1, ISLR2, TBX3, ZIC2, NOTO, HOXD13, BMP6, EVX1, HOXD12, NEUROG3, OTX2, OLIG2, PITX2, NGFR, HOXA6, TWIST1, MSX1, MKX, EMX1, HOXB6, NODAL, PAQR5, NKX2-5, SIM2, PAX9, NTNG2, WNT3, HOXA7, UNC5A, HOXC8, VAX2, MEIS1, PITX1, DLX6, DLL3, EBF2, HOXB2, MSX2, OTX1, HOXC12, VSX1, HOXC11, ELAVL3, NKX2-2, PDX1, HMX3, SFRP1, HOXA9, NDRG4, DMRT3, EOMES, DKK2, WNT2B, HOXC9, RELN, NEUROD1, SHH, LRP1, ASCL1, PAX2, POU3F3, BMP1, TAL1, EMX2, ZIC1, NKX6-1, LHX1, FIGLA, DMRT1, WNT7B, SOX6, HOXA11, ISL2, WIF1, FEZF1, SIX3, EN2, RORB, NEUROD2, DLX3, NKX2-4, FGF9
Column: srep37393-s5.xlsx-developmental_genes-Unnamed_6
Caption: Supplementary Table 6

Genes (159): HAND2, HOXB2, HOXC9, EBF3, ALX1, NR2E1, ZIC2, OTP, TBX3, ASCL1, EN2, BMP3, NDRG4, PROX1, FEZF2, DHH, ROBO3, EBF1, SHISA3, NODAL, DLX3, HOXA11, SFRP2, NTNG2, EBF4, DLX4, HOXD13, PAX2, HMX3, INA, UNC5A, ELAVL3, LHX6, NEUROD2, OLIG2, ZIC1, NKX2-5, HOXC10, TLX3, EOMES, HES4, OLIG1, OTX2, MEIS1, WNT9B, POU4F1, DLL1, NEUROD1, WNT3, SIM2, WNT10B, SHISA2, EMX1, DLX5, ARX, DLL3, FEZF1, MKX, HOXA7, RAX, HAND1, HOXD8, WNT2B, WNT1, EBF2, WNT10A, EN1, MSX2, NOTO, DMRT1, PAX5, PITX1, SIX2, PDX1, NKX2-2, HOXC11, TLX1, DLX1, MSX1, HOXB5, RORB, SFRP1, HOXA3, PAX3, PAX7, HOXA9, VSX1, DPYSL2, NRARP, IHH, VENTX, OTX1, HOXD12, MECOM, BMP6, FOXD3, FOXG1, HOXB3, TWIST1, DLL4, SHOX2, CDX2, FOXA1, WNT7B, NGFR, C14orf39, RELN, FLT1, VAX2, HMX2, NEUROG3, HOXD10, HOXB6, VAX1, ISLR2, HOXB9, HOXC12, LMX1B, FEV, HOXD3, DLX6, COL15A1, HOXD9, LRP1, PITX2, HOXB13, SOX6, DLX2, DKK2, NKX2-4, BMP1, WIF1, NKX6-1, HOXA6, ZIC5, NHLH2, EMX2, TLX2, PAQR5, HOXA5, ISL2, HOXC8, DMRT3, SIX3, FGF9, SIX1, WNT11, CHRD, ALX4, PAX9, ROR2, SHH, SIM1, POU3F3, NGEF, EVX1, NEUROG2, TAL1, FIGLA
Column: srep37393-s5.xlsx-developmental_genes-Unnamed_7
Caption: Supplementary Table 6

Genes (41): ZIC5, HAND2, DPYSL2, PAX9, EMX2, HOXD3, DLL3, WNT7B, EBF1, DHH, COL15A1, EN2, WNT9B, FOXA1, MSX1, CHRD, ISLR2, PITX1, VENTX, OTX1, FLT1, HOXD9, DLX4, SIX2, DLL4, TBX3, EBF2, LHX6, RELN, TLX2, TBX2, VSX1, HOXD8, ROR2, TAL1, TWIST1, HOXA11, ZIC2, ISL2, SFRP1, BMP6
Column: srep37393-s5.xlsx-developmental_genes-Unnamed_9; srep37393-s5.xlsx-developmental_genes-Unnamed_10
Caption: Supplementary Table 6

Genes (148): TBX3, NEUROG2, EBF1, BMP3, AMN, TBXT, HOXD3, UNCX, HOXD12, OTX1, HOXC11, DLX6, ROBO3, PAQR5, HES4, DKK2, HOXC6, HOXB3, OLIG2, ZIC5, HOXB9, HES5, WNT11, OTX2, COL15A1, PDX1, TBX4, INA, HOXD9, DLL1, HOXB8, HOXC5, HOXA11, NGEF, FOXA1, HOXC9, DLX3, HOXD1, FOXC2, GSC, FOXD3, SHISA3, PAX2, TAL1, FLT1, DMRT1, NKX2-2, SHH, NDRG4, LBX1, SATB2, MEIS1, DLX5, NOTO, NGFR, HOXA9, VSX2, TWIST1, HAND1, NKX6-1, DLL3, PITX2, C14orf39, EVX1, SHOX2, OLIG1, SIX3, NRARP, SFRP1, WNT1, DLL4, NTNG2, HOXA3, LHX1, ASCL1, PITX1, VAX2, RELN, CDX2, RAX, FEZF1, WNT7B, WNT16, TBX2, EBF4, SFRP5, DHH, VENTX, HOXC12, ALX1, UNC5A, RORB, HMX2, HOXA5, TLX3, TLX2, PAX3, SHISA2, ROR2, HOXB4, PAX7, HOXB6, NODAL, HAND2, POU3F3, HOXB13, VAX1, NR2E1, PAX5, HOXD8, WNT3, POU4F1, EN1, NHLH2, FOXG1, NKX2-5, WNT3A, OTP, FEV, SIX1, EVX2, TLX1, WIF1, GSX1, NKX2-8, SIX2, FGF9, PAX9, HOXC10, DMRT3, DLX2, LRP1, MSX1, ELAVL3, MSX2, HOXB5, BMP4, DPYSL2, WNT2B, SFRP2, SOX6, DLX4, EMX1, ZIC2, SIM2, BMP6, PROX1, EN2
Column: srep37393-s5.xlsx-developmental_genes-Unnamed_12
Caption: Supplementary Table 6

Genes (147): WNT1, ASCL1, SIX3, NHLH2, HOXB6, NKX6-1, TWIST1, PAX9, TBX4, C14orf39, NEUROG2, NKX2-8, EVX2, SIX1, SOX6, NODAL, HOXC12, HOXA11, VAX1, HOXC5, SFRP5, HOXD9, PAX7, FOXG1, NKX2-5, HOXD3, SHISA3, TLX2, DLX5, DKK2, PROX1, TAL1, ELAVL3, OTP, OTX2, NGEF, SIM2, TBX3, PITX1, HOXA9, SHOX2, CDX2, OLIG2, PAX3, GSC, SIX2, EBF4, OLIG1, EMX1, EBF1, HES4, DLL1, HOXB9, ZIC5, ROR2, NR2E1, FOXC2, HOXA3, DMRT1, HOXC9, NDRG4, AMN, VENTX, TBX2, WNT16, ZIC2, INA, FOXA1, MSX2, HOXB3, HOXC6, ROBO3, NKX2-2, SHH, PAX5, NRARP, DLL3, POU3F3, HOXD1, DLX3, COL15A1, POU4F1, GSX1, RORB, HOXC10, TLX1, VAX2, LRP1, BMP3, WNT2B, LBX1, RELN, RAX, HMX2, PAX2, HOXB5, SFRP1, FLT1, NTNG2, DLL4, ALX1, BMP6, WNT7B, FEZF1, DPYSL2, SHISA2, BMP4, HAND2, UNCX, NOTO, HOXD8, SATB2, VSX2, HOXB4, TLX3, WNT3, DLX2, HOXB13, OTX1, DHH, UNC5A, HOXC11, NGFR, EN2, DLX6, SFRP2, EVX1, HES5, HAND1, WIF1, MEIS1, FEV, EN1, PDX1, WNT3A, PAQR5, FOXD3, HOXA5, TBXT, HOXB8, DMRT3, WNT11, DLX4, MSX1, PITX2, FGF9, HOXD12
Column: srep37393-s5.xlsx-developmental_genes-Unnamed_13
Caption: Supplementary Table 6

Genes (89): HOXC11, HOXA11, POU4F1, DLX4, HOXD13, DMRT3, VENTX, HOXB8, EN2, OTX2, HOXD10, TLX1, ALX1, SIX1, NKX6-1, ROR2, FOXC2, HOXA9, HAND2, HOXC10, DLX2, LRP1, HOXB6, HOXC9, SATB2, LHX1, PAQR5, DLX5, ALX4, OTP, TWIST1, ZIC5, ZIC2, FEZF1, ZAR1, HOXD9, NEUROG2, HOXA7, WNT3, MECOM, HOXC12, MEIS1, HOXC6, GSC, SIX2, HOXA13, CHRD, BMP1, HOXD8, EMX1, WNT10A, UNC5A, OTX1, EN1, ELAVL3, HOXC8, HOXA6, DLX6, ISL2, SHOX2, HOXD12, HES4, EVX1, COL15A1, NRARP, VAX2, HOXB5, HOXB13, RELN, WNT11, LMX1B, BMP3, RORB, HOXB9, VAX1, TBX3, TAL1, HOXD11, PAX2, POU3F3, CDX2, SHISA3, EBF2, TBX4, DLX1, WNT7B, SIX3, DLL3, EBF1
Column: srep37393-s5.xlsx-developmental_genes-Unnamed_15
Caption: Supplementary Table 6

Genes (88): TBX4, HOXC6, HOXB6, BMP3, ISL2, HOXB13, EBF2, HOXC10, ZAR1, UNC5A, HES4, RORB, ROR2, MECOM, DLL3, HOXD9, HOXC9, SIX3, CHRD, EVX1, MEIS1, HOXD12, ZIC2, WNT7B, FEZF1, EN1, TBX3, OTX2, EBF1, HOXC11, SATB2, TLX1, SHOX2, SHISA3, ALX4, COL15A1, HOXB9, DLX1, TWIST1, HOXC12, SIX2, PAQR5, HOXD10, ALX1, VENTX, HOXD8, DLX5, EN2, OTX1, NKX6-1, HOXD13, HOXA9, EMX1, LRP1, HOXB8, HOXA6, POU3F3, HOXA13, CDX2, DLX4, NRARP, RELN, GSC, LMX1B, ZIC5, FOXC2, SIX1, DMRT3, DLX2, VAX1, HOXA11, ELAVL3, HOXD11, NEUROG2, WNT11, BMP1, HAND2, VAX2, PAX2, WNT3, HOXA7, POU4F1, TAL1, WNT10A, HOXB5, DLX6, HOXC8, OTP
Column: srep37393-s5.xlsx-developmental_genes-Unnamed_16
Caption: Supplementary Table 6

Genes (109): PAX6, WNT9B, HOXA11, ARX, C14orf39, FOXG1, EN2, FLT3LG, DHH, MKX, HOXC8, HOXA13, HOXC12, DLX5, RAX, NDRG4, AMN, EOMES, SIX1, UNC5A, MEIS1, FGF9, PAX3, HOXD9, TAL1, PROX1, EBF2, DKK2, EN1, SHISA3, SFRP1, HES5, BMP6, HOXD8, WNT10A, DLX2, VENTX, POU3F3, WNT11, HES4, EVX1, HAND2, BMP1, HOXC11, ISLR2, ASCL1, LRP1, DLL1, ALX3, HOXD3, EBF1, DLL4, HOXC9, HOXB5, NODAL, FLT1, MSX2, CHRD, HOXC10, SATB2, TBX2, HOXB4, DLX3, BMP4, INA, SFRP2, HOXC5, SHOX2, HMX2, ROBO3, PAX9, EBF3, NEUROG3, ROR2, RELN, TWIST1, VAX2, NKX2-4, NKX2-2, FOXC2, HOXB9, HOXB6, TBX3, TBXT, EBF4, NGFR, DMRT3, DLX6, PAX5, MSX1, HOXB2, SHISA2, RORB, EMX2, HOXB3, HOXD12, HOXD1, HOXB8, SIM2, PAQR5, SIX2, HOXD10, HOXC6, LHX6, NTRK1, COL15A1, POU4F1, NTNG2, GSC
Column: srep37393-s5.xlsx-developmental_genes-Unnamed_18
Caption: Supplementary Table 6

Genes (108): EN1, HOXD3, HOXD10, EBF3, ROR2, HOXB8, DKK2, MSX1, DLX6, TWIST1, BMP1, AMN, ROBO3, PAX5, UNC5A, EBF2, TBX3, VAX2, DLX2, HOXB4, SFRP2, ARX, HOXD12, HOXB2, FOXG1, ASCL1, HOXC6, HOXD1, POU3F3, RORB, SIX2, DHH, ALX3, RELN, NODAL, HOXB6, HOXA11, NKX2-4, EBF4, LHX6, HOXC10, HOXC5, PAX3, NTRK1, HOXC9, NEUROG3, COL15A1, FLT1, FGF9, HOXC8, EN2, BMP4, PAQR5, NDRG4, DLX3, VENTX, HAND2, MSX2, PROX1, LRP1, C14orf39, HOXC12, WNT10A, POU4F1, WNT9B, TBX2, RAX, BMP6, NGFR, GSC, HOXA13, HOXC11, PAX6, TAL1, MEIS1, SHISA3, CHRD, NKX2-2, HOXB3, HES5, SHOX2, ISLR2, DLX5, FOXC2, HMX2, HES4, SIX1, EMX2, HOXD8, TBXT, HOXB9, NTNG2, SHISA2, INA, HOXD9, PAX9, DLL1, DMRT3, SIM2, SATB2, HOXB5, MKX, EBF1, DLL4, SFRP1, EOMES, WNT11, EVX1
Column: srep37393-s5.xlsx-developmental_genes-Unnamed_19
Caption: Supplementary Table 6

Genes (193): NHLH2, ISLR2, WNT4, PDX1, HMX3, EN1, SFRP1, ISL2, TBX3, HOXB3, WNT2B, UNC5A, TWIST1, LBX1, DLL4, ASCL1, SFRP5, NKX2-5, DKK2, GSX1, EMX2, TBXT, NEUROG3, TLX3, HOXA3, CDX2, NODAL, ROR2, NKX6-1, TBX2, DLX5, TAL1, RORB, WNT3A, BMP4, HAND1, UNCX, ROBO3, HOXD8, DLL1, HOXA7, PAX6, ZIC5, WNT3, WNT7B, PAQR5, TLX1, HAND2, SIM2, FEZF2, FIGLA, VAX2, HOXD10, HOXA11, BMP1, PITX2, HOXD11, BMP3, ZAR1, TLX2, FGF9, DLX1, DPYSL2, NOTO, ALX1, PAX9, HOXD1, EBF3, DLX6, HES4, WNT9B, SIX6, OTX2, DMRT1, GSX2, EBF2, SIM1, LMX1B, MEIS1, DLX2, OLIG2, EN2, EOMES, LHX1, DHH, HOXC11, DMRT3, LHX6, FOXD3, INA, HOXA6, NEUROD1, MSX1, FEV, WNT11, CHRD, HOXA5, ZIC2, SOX6, MKX, OTX1, RELN, OLIG1, NKX2-4, ALX3, BMP6, NR2E1, SFRP2, HOXD3, NTNG2, VSX2, TBX4, SHISA2, HOXC9, PROX1, NDRG4, ALX4, HES5, HOXC5, EBF4, HOXC8, IHH, HOXB5, ELAVL3, WNT10A, RAX, HOXB9, PAX2, MECOM, HOXB4, EMX1, POU4F1, WNT10B, DLX4, HOXB13, HOXD12, ARX, ZIC1, EVX2, SIX3, LRP1, VAX1, WNT16, SATB2, MSX2, HOXD9, FOXG1, PAX7, EVX1, HOXA9, SIX2, DLX3, FEZF1, SHH, PAX3, NGFR, EBF1, FOXC2, WNT6, VSX1, WNT1, NGEF, SHISA3, HOXC10, NEUROD2, FOXA1, C14orf39, HOXC12, HOXB2, HOXA13, SIX1, WIF1, DLL3, HOXC6, PITX1, NTRK1, SHOX2, COL15A1, HOXB8, OTP, HOXB6, PAX5, AMN, HMX2, GSC, NEUROG2, POU3F3, HOXD13, NRARP, VENTX, NKX2-8, FLT1, NKX2-2
Column: srep37393-s5.xlsx-developmental_genes-Unnamed_21
Caption: Supplementary Table 6

Genes (192): OLIG1, PITX2, HOXA5, NTNG2, HAND1, DLL3, SOX6, NKX2-2, DMRT3, TBX3, PAX2, TBX2, HES5, PROX1, HOXC12, TBX4, BMP4, DLX3, SFRP1, HOXB8, DLX1, WNT11, BMP3, HOXB4, RORB, WNT1, IHH, PITX1, WNT6, NDRG4, VSX2, EBF1, NRARP, DLL1, C14orf39, HOXD11, SIX2, DPYSL2, OLIG2, NKX2-4, FOXD3, WNT10A, PDX1, SHOX2, NKX6-1, HOXD1, EBF4, SFRP5, FOXA1, MSX1, GSC, LBX1, OTP, HOXA11, MECOM, NODAL, EVX1, BMP6, ZAR1, HOXC8, HOXB5, HOXD8, FEZF2, FOXG1, ZIC5, DLX2, BMP1, UNC5A, SFRP2, HOXB2, HOXC5, TLX3, HOXD3, VAX1, RAX, SATB2, LHX6, NGFR, NEUROD1, PAX9, ALX1, HOXB3, WNT3A, SIX6, EN1, NOTO, HMX2, NTRK1, LMX1B, NEUROG3, WNT9B, WNT16, FLT1, DLX4, HOXB6, WNT2B, ISL2, WIF1, GSX2, TLX1, HOXA7, ARX, PAX5, EOMES, EMX2, TLX2, CHRD, ASCL1, LRP1, EBF2, FIGLA, SIX1, HOXD10, HOXC6, DLX5, HOXD9, NGEF, PAQR5, HAND2, ISLR2, RELN, POU3F3, EMX1, ROBO3, GSX1, UNCX, AMN, SIM2, PAX6, HOXB9, SHH, MSX2, TWIST1, NKX2-5, HOXB13, HOXA6, WNT3, SHISA3, NEUROD2, HES4, DLL4, CDX2, VAX2, PAX3, TBXT, ROR2, HOXA3, ALX4, HOXD12, VENTX, MKX, SIX3, SHISA2, DLX6, MEIS1, DHH, HOXD13, NR2E1, FEZF1, EBF3, ALX3, FGF9, EVX2, VSX1, NHLH2, POU4F1, DMRT1, HOXC10, PAX7, ZIC2, OTX2, HOXC11, WNT7B, INA, NKX2-8, ZIC1, HOXA13, FOXC2, HMX3, NEUROG2, TAL1, HOXC9, DKK2, ELAVL3, FEV, OTX1, SIM1, WNT4, WNT10B, EN2, COL15A1, HOXA9
Column: srep37393-s5.xlsx-developmental_genes-Unnamed_22
Caption: Supplementary Table 6

Genes (154): NTRK1, BMP1, HES4, INA, SFRP2, SFRP1, HOXD13, DHH, EBF3, HOXA5, ZIC2, SOX6, TBX3, EVX1, SIM1, UNCX, TLX1, LMX1B, NRARP, BMP3, PAX9, WNT4, EN1, DPYSL2, FEZF1, NR2E1, FGF9, TLX3, TWIST1, HOXA9, LHX1, DKK2, HMX2, EOMES, VSX1, FOXC2, SIX2, HOXA11, HOXA6, OLIG2, FOXD3, WNT10A, DLL1, DLX2, LRP1, WNT10B, BMP6, DMRT1, DLX5, ALX1, MECOM, HOXC12, HOXA13, MEIS1, HOXD12, PROX1, DLL4, HMX3, DMRT3, RELN, HOXC11, TLX2, NKX6-1, ROBO3, TAL1, SHISA2, HOXB13, TBX4, NGFR, ELAVL3, NEUROD2, EVX2, HOXB6, HOXB9, ZIC5, VAX1, DLX6, DLL3, WIF1, PAX5, TBXT, DLX4, HOXD8, HOXB3, VSX2, POU3F3, EMX1, EBF4, ARX, OTX1, GSC, COL15A1, WNT11, NKX2-5, FOXG1, NODAL, WNT1, PITX2, ISL2, FLT1, SIM2, MSX2, HOXD3, FEZF2, EBF2, DLX1, NKX2-2, NTNG2, HOXD1, WNT9B, EBF1, HOXD10, PDX1, NEUROG2, HOXC9, HOXA7, SHISA3, PITX1, FIGLA, WNT6, SATB2, WNT2B, WNT7B, HOXB8, GSX2, RAX, SHOX2, VENTX, HOXB5, ZIC1, C14orf39, NEUROG3, DLX3, HES5, UNC5A, HOXB2, HOXC8, VAX2, POU4F1, RORB, PAQR5, HOXA3, ASCL1, NKX2-4, LHX6, NKX2-8, CHRD, SIX1, EMX2, HOXD11, OTP, ZAR1, MSX1, EN2
Column: srep37393-s5.xlsx-developmental_genes-Unnamed_24
Caption: Supplementary Table 6

Genes (153): SIX2, POU3F3, MSX1, SFRP2, DMRT1, UNCX, EOMES, HOXB6, FLT1, WNT10B, HOXA6, ALX1, VAX2, NEUROD2, INA, POU4F1, TWIST1, UNC5A, VSX2, GSX2, FOXG1, NR2E1, ZIC5, SATB2, HOXC8, HOXC11, SHISA3, WNT9B, SFRP1, ZIC2, EMX2, HOXA3, NKX2-5, SHISA2, SIX1, DLX5, PAX5, HOXA9, PDX1, DPYSL2, VAX1, WNT2B, VSX1, DKK2, WNT6, RAX, EN1, DLX1, NKX2-4, HOXB3, TBXT, DLX4, BMP1, HES5, HMX3, ASCL1, MECOM, HOXA13, ISL2, DLL4, ROBO3, HOXB8, ZAR1, EBF4, FOXC2, ZIC1, NODAL, HOXD10, LHX6, DLX3, NTRK1, FIGLA, NTNG2, EVX2, TBX4, HOXD12, TLX2, SOX6, HES4, DLL1, FGF9, CHRD, VENTX, FEZF2, NEUROG3, HOXC9, TLX3, EBF2, HOXA5, DMRT3, NGFR, PAQR5, FOXD3, HOXD13, GSC, PROX1, DLX2, EBF3, C14orf39, HOXD8, NKX2-8, HOXA7, ARX, SHOX2, ELAVL3, WNT1, DLX6, WNT7B, WNT4, HMX2, LRP1, COL15A1, DHH, RELN, OTX1, WNT10A, OLIG2, NEUROG2, TAL1, TLX1, BMP3, HOXD3, SIM2, PAX9, FEZF1, EVX1, RORB, PITX1, EN2, OTP, MEIS1, HOXD11, NKX2-2, NKX6-1, EMX1, BMP6, HOXA11, EBF1, SIM1, NRARP, HOXB2, WNT11, HOXD1, HOXB5, HOXB13, HOXB9, DLL3, WIF1, PITX2, TBX3, MSX2, LMX1B, HOXC12
Column: srep37393-s5.xlsx-developmental_genes-Unnamed_25
Caption: Supplementary Table 6

Genes (124): HOXB9, ALX4, TAL1, RAX, SIX3, ISLR2, DLX5, SIX1, WNT1, SHISA3, VENTX, HOXD10, ZIC1, HMX2, NKX2-2, UNC5A, ZIC2, LBX1, MEIS1, PAX9, HES4, DHH, FOXC2, OTX1, NGFR, POU4F1, FOXA1, EOMES, BMP1, HOXD3, TLX3, CDX2, NKX2-5, EBF4, NTNG2, FOXD3, DLX3, HOXB8, HOXA9, MSX2, ISL2, PROX1, NEUROG2, NHLH2, NKX2-4, HOXC11, SHH, LHX6, HOXC8, EMX1, EBF1, NODAL, EN1, WNT10A, HOXD9, DLL3, HOXD13, SIM1, DLL1, WNT6, NTRK1, DLL4, NRARP, LHX1, TBX3, FLT1, NKX6-1, HMX3, SATB2, OLIG1, DMRT1, WNT9B, WNT7B, PAX7, PITX2, TBX4, SIX6, SHOX2, HOXD1, RELN, FGF9, NEUROD1, BMP6, ZIC5, ARX, UNCX, ALX1, PITX1, NKX2-8, HOXD11, WNT10B, WNT3A, DMRT3, LRP1, MECOM, HOXA6, HOXD8, TLX2, DLX1, EN2, DLX6, NDRG4, HOXB6, TLX1, LMX1B, HOXA3, PAQR5, NEUROD2, BMP3, TBX2, DLX2, WNT11, SFRP1, RORB, INA, VSX1, WNT2B, HOXA13, ASCL1, HOXB13, PAX5, FOXG1, DLX4, SIM2
Column: srep37393-s5.xlsx-developmental_genes-Unnamed_27
Caption: Supplementary Table 6

Genes (123): HES4, ZIC5, VSX1, NTNG2, LMX1B, PAQR5, UNCX, TAL1, FGF9, PAX9, EN1, RAX, NKX2-5, PAX5, BMP6, DMRT1, SIX1, DLX6, HOXD1, DLX4, EBF4, SHOX2, ZIC2, WNT1, LBX1, EN2, FOXG1, HOXC11, HOXD9, WNT2B, SIX6, CDX2, TLX1, SIM1, DLX5, WNT7B, ALX1, RORB, HOXA6, PITX1, MEIS1, NDRG4, DLL1, NODAL, INA, DLL4, PAX7, UNC5A, HOXD13, DMRT3, SATB2, FLT1, HOXB6, MECOM, OLIG1, RELN, SFRP1, ALX4, HOXD10, OTX1, PITX2, WNT10A, HOXB9, NHLH2, HOXD11, HOXA13, ARX, NKX2-2, NEUROD1, BMP3, SIM2, TBX2, NRARP, VENTX, TBX3, TLX3, DLX3, WNT10B, EBF1, LHX6, NKX2-8, ISL2, ASCL1, LRP1, HOXB13, MSX2, HOXD8, TLX2, WNT9B, PROX1, WNT3A, HOXA9, NEUROD2, FOXD3, HOXB8, EMX1, ISLR2, DLX1, SIX3, HMX3, SHH, NGFR, NKX2-4, WNT11, WNT6, POU4F1, DLL3, ZIC1, NEUROG2, HMX2, SHISA3, HOXA3, FOXC2, TBX4, NKX6-1, EOMES, DLX2, FOXA1, HOXC8, HOXD3, BMP1, NTRK1, DHH
Column: srep37393-s5.xlsx-developmental_genes-Unnamed_28
Caption: Supplementary Table 6

Genes (61): HOXD8, VAX2, PAX2, EN2, HOXD1, NTNG2, PITX2, WNT7B, HOXB13, HOXD10, SFRP1, ALX1, HES4, SHOX2, GSC, CDX2, EBF1, OTX1, HOXC8, TAL1, EN1, TLX3, LRP1, HOXB9, DLX6, NGFR, WNT1, DLX5, DLL4, MSX1, DLX4, FOXC2, HOXA3, WNT3A, NRARP, ZIC2, ALX3, COL15A1, EBF2, UNC5A, HOXA11, TBX4, HOXC5, HOXC6, HOXA13, MECOM, PITX1, SIX2, BMP4, SIM1, WNT4, HAND2, ZIC5, EMX1, HOXD3, PAQR5, HOXD13, HOXA6, HOXB8, HOXD9, SIX1
Column: srep37393-s5.xlsx-developmental_genes-Unnamed_30; srep37393-s5.xlsx-developmental_genes-Unnamed_31
Caption: Supplementary Table 6

Genes (149): HOXA11, SHISA3, MEIS1, SIX6, DLL3, HOXC6, VENTX, DLX6, TWIST1, MECOM, PAX2, WNT10B, WNT11, HOXB13, SIM1, NKX2-2, WNT2B, VAX2, FOXA1, OTX1, GSX2, UNC5A, DLL1, RELN, SFRP5, HOXD3, AMN, TBX2, HOXB9, SIX2, NR2E1, CHRD, DMRT3, NTRK1, LHX1, ZIC5, WNT16, HOXD13, PITX1, TLX2, PAQR5, TBXT, WNT9B, IHH, SFRP1, DLL4, NKX2-4, HOXD11, INA, ARX, C14orf39, FOXG1, SFRP2, SIM2, VAX1, NDRG4, HOXA3, HOXB2, PDX1, EBF2, EBF1, ELAVL3, EN2, LHX6, DLX1, HOXD12, EVX2, PAX9, VSX1, FEZF2, HES4, SIX3, DLX2, OLIG2, POU4F1, HOXC8, ZIC1, TAL1, SIX1, DMRT1, TBX4, PITX2, NEUROD1, HOXA5, DHH, DPYSL2, ROR2, TBX3, HOXB3, FLT1, NOTO, CDX2, HOXC10, DKK2, TLX1, NGEF, WNT3, TLX3, DLX3, HOXC9, EN1, EMX1, HOXC5, POU3F3, PAX7, COL15A1, FIGLA, WNT3A, SHOX2, ZAR1, ASCL1, MSX1, HOXB6, NODAL, PAX5, ALX1, RAX, DLX5, GSC, ISL2, FOXD3, PAX3, NKX6-1, OTP, SATB2, NKX2-5, WNT10A, EVX1, WIF1, PAX6, ZIC2, HOXC12, HOXA13, ALX4, FOXC2, DLX4, HMX2, NEUROD2, FEZF1, HOXA9, WNT6, HOXB8, LRP1, OTX2, EBF3, WNT7B, HOXC11, HOXD1, MSX2
Column: srep37393-s5.xlsx-developmental_genes-Unnamed_33
Caption: Supplementary Table 6

Paper: PMC5120258 (part 8 of 11)
